Paper: PMC8261504 (part 84 of 183)
Source: Rummagene, which extracts columns of genes from supplementary tables. Genes are given as human symbols even where the study used another organism, and not in the table's order.

Column: ADVS-8-2101458-s006.xlsx-S_Table_8_1_TCGA-Unnamed_41
Caption: Supporting Table 8.1  Click here for additional data file
Genes (2414): AAAS, AARS1, ABCA1, ABCA2, ABCA7, ABCB1, ABCC1, ABCC8, ABCD2, ABCG1, ABCG2, ABCG4, ABCG5, ABHD14B, ABI2, ABO, ABR, ABRACL, ACADSB, ACAN, ACAP2, ACBD3, ACD, ACER2, ACHE, ACKR1, ACSL1, ACSL6, ACSM3, ACTA1, ACTA2, ACTMAP, ACTN1, ACTN2, ACTN4, ACTR2, ADA, ADAM12, ADAM19, ADAM8, ADAMTS12, ADCY2, ADCY3, ADCY7, ADCY8, ADCY9, ADD1, ADD2, ADD3, ADGRB2, ADGRF1, ADGRG2, ADGRV1, ADH5, ADM, ADORA1, ADORA2B, ADPRS, ADRB2, AGER, AGO2, AGPAT5, AGT, AGTR1, AIMP1, AK3, AK4, AKAP12, AKAP8, AKAP9, AKR1B1, AKR1C3, AKT1, AKT1S1, AKT2, AKT3, AKTIP, ALAS1, ALDH1A1, ALDH1B1, ALDH1L1, ALDH2, ALDH3A2, ALDH3B2, ALDH4A1, ALDH9A1, ALDOA, ALDOC, ALG11, AMACR, AMD1, AMDHD1, AMIGO2, AMN, AMPD3, AMT, ANAPC11, ANAPC15, ANGPTL2, ANK3, ANKRD1, ANKRD2, ANKRD26, ANTXR1, ANXA1, ANXA13, ANXA3, ANXA5, AP2A1, AP2A2, AP2B1, AP2S1, APBA3, APBB1, APBB2, APIP, APOC2, APOD, APOE, APOL6, AQP2, AQP3, AQP4, ARAP1, AREG, ARF1, ARF4, ARF6, ARHGAP33, ARHGAP35, ARHGAP45, ARHGEF1, ARHGEF11, ARHGEF18, ARHGEF3, ARHGEF6, ARHGEF9, ARIH2, ARL17A, ARL4A, ARL4C, ARL6IP1, ARL6IP5, ARMC9, ARNT, ARPC2, ARRB2, ARRDC2, ASAP2, ASB6, ASB9, ASCL1, ASCL2, ASNS, ASRGL1, ASS1, ASTE1, ATF1, ATF3, ATG4A, ATM, ATP10A, ATP10D, ATP11C, ATP13A3, ATP1A1, ATP1B1, ATP5F1C, ATP5F1E, ATP5MC2, ATP5MC3, ATP5MF, ATP5MG, ATP6AP1, ATP6V0A4, ATP6V0C, ATP6V0D1, ATP6V1B2, ATP6V1G1, ATP8A1, ATP8A2, ATR, ATRN, ATXN1, AURKA, AXIN1, AZIN1, B2M, B3GALNT1, B3GAT1, B3GNT5, B4GALNT2, B4GALT1, B4GALT2, B4GALT4, BACH1, BACH2, BAD, BAG2, BAG6, BAK1, BAMBI, BARD1, BASP1, BBC3, BBLN, BBX, BCAP29, BCAR3, BCL11A, BCL2A1, BCL2L1, BCL7B, BCR, BCS1L, BEND5, BEX3, BHLHE22, BIRC2, BIRC5, BLK, BLOC1S3, BMI1, BMP5, BMP8A, BMPR1B, BNIP3, BNIP3L, BORCS8, BPHL, BPI, BPIFA1, BPNT2, BRAF, BRCA1, BRINP3, BRIP1, BRWD1, BSCL2, BTBD3, BTC, BTG2, BTK, BTLA, BTN3A3, BUB1B, BUB3, BYSL, BZW2, C11orf58, C12orf57, C14orf119, C1QB, C1QTNF6, C1S, C1orf116, C2CD3, C2CD4A, C3, C3AR1, C6, C7, C9orf40, CA10, CA2, CA4, CA6, CABIN1, CABYR, CACNA1C, CACNA1I, CACNA2D1, CACNB3, CADM1, CADPS, CALCB, CALCOCO1, CALD1, CALHM6, CALM2, CAMK1, CAMK2A, CAMK2B, CAMK2D, CAMK2G, CAMK4, CAMKK1, CAMP, CANX, CAPG, CAPN2, CAPN3, CARD10, CARD9, CASP1, CASP3, CASP4, CASP5, CASP7, CASP8AP2, CASP9, CAT, CAV1, CAV2, CAVIN1, CAVIN2, CBFB, CBL, CBLB, CBR3, CBR4, CBS, CBX1, CBX3, CBX5, CCDC12, CCDC121, CCDC191, CCDC69, CCDC71L, CCDC88A, CCDC97, CCHCR1, CCKAR, CCL14, CCL16, CCL19, CCL20, CCL27, CCL28, CCL3, CCL7, CCN1, CCN2, CCN5, CCNA2, CCND3, CCNE2, CCNF, CCNG1, CCNG2, CCNJ, CCNJL, CCNO, CCNT1, CCPG1, CCR1, CCR4, CCR5, CCT4, CCT5, CCT7, CD14, CD151, CD24, CD247, CD274, CD302, CD34, CD4, CD44, CD48, CD52, CD59, CD74, CD79A, CD79B, CD81, CD86, CD8A, CD8B, CD9, CDC14B, CDC20, CDC25A, CDC25B, CDC25C, CDC27, CDC34, CDC42EP2, CDC50A, CDC6, CDCA2, CDCA3, CDH1, CDK11A, CDK2, CDK4, CDKN1B, CDKN2C, CDV3, CEACAM5, CEBPB, CEBPZ, CENPA, CENPB, CENPF, CENPN, CENPP, CENPT, CENPU, CEP250, CEP55, CEP70, CEP89, CES2, CFAP57, CFB, CFLAR, CH25H, CHAC1, CHAC2, CHCHD10, CHCHD5, CHD1L, CHEK1, CHGB, CHI3L1, CHLSN, CHMP2B, CHMP4C, CHN1, CHN2, CHORDC1, CHRM3, CHRNA6, CHRNB2, CHST1, CHST2, CHSY3, CHTF8, CHUK, CIBAR1, CIDEC, CILK1, CKAP4, CKMT2, CKS2, CLCA2, CLCN2, CLCN4, CLDN15, CLDN2, CLEC2D, CLEC4E, CLIC1, CLIC3, CLIC4, CLIP1, CLK1, CLN3, CLTC, CLTCL1, CLU, CMC4, CMTM4, CNIH1, CNOT2, CNOT4, CNOT7, CNOT9, CNTN1, COA1, COA3, COA7, COBLL1, COL10A1, COL11A1, COL11A2, COL1A1, COL1A2, COL4A1, COL4A2, COL4A4, COL4A5, COL5A1, COL5A2, COL5A3, COL6A1, COL6A2, COL8A1, COP1, COPS2, COPS7A, COPZ2, COQ2, COQ5, CORO2A, COTL1, COX11, COX5A, COX6A2, COX6C, COX7B, COX7C, COX8C, COXFA4L3, CP, CPD, CPE, CPEB4, CPNE3, CPSF2, CPSF6, CPT1B, CPT2, CR2, CREB1, CREB5, CREBBP, CREBL2, CREM, CRH, CRHR2, CRK, CRKL, CRYAB, CSAD, CSE1L, CSF1, CSF2, CSF2RB, CSGALNACT1, CSK, CSN3, CSNK1D, CSNK1E, CSNK1G1, CSNK1G2, CSRNP1, CSRP1, CSRP2, CST3, CST6, CSTB, CSTF1, CSTF3, CSTPP1, CT45A5, CTBP1, CTBP2, CTC1, CTCF, CTDSP1, CTH, CTHRC1, CTLA4, CTNNA1, CTNNA2, CTNNBIP1, CTNS, CTPS1, CTSA, CTSL, CTSO, CTSS, CTSW, CTTN, CX3CR1, CXADR, CXCL10, CXCL12, CXCL14, CXCL2, CXCL3, CXCL8, CXCL9, CXCR4, CYBA, CYBB, CYCS, CYFIP2, CYGB, CYLD, CYP11A1, CYP1B1, CYP24A1, CYP2A13, CYP2C19, CYP2J2, CYP2W1, CYP3A4, CYP3A7, CYP4A11, CYP4V2, CYRIA, CYSLTR1, CYTH1, CYTH3, DAAM2, DACH1, DAG1, DAP, DAPK2, DAZ4, DAZL, DBI, DBP, DCAF1, DCAF4, DCAKD, DCBLD1, DCBLD2, DCLK1, DCTN1, DCTN2, DCXR, DDAH1, DDC, DDHD2, DDIT4, DDOST, DDX17, DDX39A, DDX60, DDX60L, DEFB1, DEFB123, DEFB132, DEGS1, DENND2B, DENND4C, DEPP1, DERL1, DFFB, DGCR2, DGKA, DGKB, DHFR, DHRS3, DIABLO, DIP2C, DIPK2A, DKC1, DKK1, DLC1, DLD, DLGAP5, DLL3, DMAC2, DMBT1, DMD, DMKN, DMPK, DNAJB1, DNAJB5, DNAJB9, DNAJC7, DNASE1L3, DNM1, DNM2, DNM3, DNMBP, DOCK4, DOCK6, DOHH, DPH2, DPM1, DPM3, DPT, DRC4, DSC3, DSCAM, DSG2, DSP, DST, DTX2, DUS3L, DUSP1, DUSP10, DUSP2, DUSP4, DUSP5, DUSP6, DYNC1I1, DYNC1LI1, DYNC1LI2, DYNLT1, DYNLT4, DYRK2, E2F2, E4F1, EAPP, EBF3, ECM1, ECSCR, ECT2, EDF1, EDN2, EDNRA, EDNRB, EEF1A1, EEF1AKMT3, EEF1G, EEF2, EFEMP1, EFNA2, EFNA5, EFNB1, EFNB2, EFNB3, EGFR, EGLN3, EGR1, EGR3, EHF, EHHADH, EIF1B, EIF2AK2, EIF2S1, EIF3B, EIF3E, EIF3L, EIF4A1, EIF4E, EIF4G1, ELANE, ELAPOR1, ELAVL1, ELF4, ELK1, ELL2, ELMO1, ELMO2, ELOA, ELOVL1, ELOVL2, ELOVL5, EMP1, EMP2, EMP3, ENO1, ENO2, ENPP1, ENPP2, ENTPD6, ENTPD8, ENTREP3, EPB41L3, EPHA2, EPHA5, EPRS1, ERBB2, ERBB3, ERBB4, ERC1, ERCC1, ERCC2, EREG, ERG, ERRFI1, ESR1, ESRP2, ESYT2, ETF1, ETS1, ETS2, ETV4, EVA1B, EVX1, EXOC1, EXOC3, EXOSC5, EXTL3, EYS, F13A1, F2RL1, F2RL3, F8, FAABTP, FABP5, FAM107A, FAM117A, FAM131A, FAM13A, FAM13B, FAM204A, FAM209A, FAM241A, FAM81A, FANCA, FANCB, FANCI, FAS, FASLG, FASN, FBP2, FBXO11, FBXW11, FBXW2, FBXW7, FCER1G, FCGR2B, FCGR3A, FCHSD2, FECH, FEM1C, FEN1, FERMT2, FFAR2, FGD4, FGF1, FGF17, FGF20, FGF4, FGF5, FGFBP1, FGFR1, FGFR2, FGFR4, FHL1, FIG4, FKBP11, FKBP3, FLNA, FLNC, FLT1, FLT3, FLT3LG, FLVCR1, FLVCR2, FMO5, FNTA, FOS, FOXA2, FOXD3, FOXE1, FOXJ1, FOXM1, FOXO3, FRAT2, FRMD4B, FRY, FRZB, FTH1, FTO, FUT7, FUT8, FUT9, FXR2, FXYD5, FYN, FZD2, FZD6, FZD7, G6PC1, G6PC3, GAB1, GAB2, GABPB1, GABRA6, GAD1, GADD45A, GADD45B, GADD45G, GAGE1, GALK1, GALNS, GALNT1, GALNT13, GALNT4, GALNTL6, GAP43, GAPDH, GAS2, GAS2L2, GAS6, GATA3, GBA3, GBE1, GCDH, GCGR, GCNT2, GDF15, GDI1, GEM, GFAP, GFER, GGH, GIT2, GJB1, GJB4, GLDN, GLG1, GLIPR2, GLO1, GLOD4, GLRX, GLUL, GMDS, GMFG, GMNN, GMPS, GNA11, GNA15, GNAI1, GNAI2, GNAQ, GNAS, GNAZ, GNB3, GNB4, GNG12, GNG3, GNG7, GNPAT, GORAB, GORASP2, GOSR1, GP5, GPAA1, GPANK1, GPAT2, GPATCH8, GPC5, GPD1L, GPLD1, GPR135, GPR137, GPR155, GPR63, GPRC5A, GPT, GPX2, GRB14, GRB2, GRB7, GRIA1, GRIA2, GRIK2, GRIN2D, GRK2, GSK3A, GSTA1, GSTA2, GSTA3, GSTM1, GTF2B, GTF2F2, GTF2H2, GTF3C1, GUCD1, GUK1, GULP1, GYG1, H1-0, H1-10, H2AC18, H2AC6, H2AC7, H2AX, H2BC12, H2BC13, H2BC5, HACL2, HADH, HADHB, HARS2, HAS2, HBA1, HBA2, HBB, HBEGF, HCFC1R1, HDAC4, HDAC6, HELLS, HERPUD1, HES1, HEXB, HGF, HIC2, HIF1A, HIVEP1, HJURP, HK2, HK3, HLA-DPA1, HLA-DQA1, HLA-DQB1, HLA-E, HLA-G, HMGA1, HMGB1, HMGB2, HMGB3, HMGN1, HMMR, HMOX1, HNF1A, HNF4A, HNMT, HNRNPA3, HNRNPH3, HNRNPR, HOMER3, HOPX, HOXA10, HOXA11, HOXA7, HOXB3, HOXB4, HOXC4, HOXC6, HPN, HPRT1, HPS1, HRAS, HS3ST1, HSD11B1, HSD11B2, HSD17B10, HSF4, HSPA12B, HSPA1A, HSPA1L, HSPA4, HSPA5, HSPA8, HSPB2, HSPB7, HSPB8, HSPD1, HSPE1, HSPH1, HTR1F, IAPP, IBSP, ICAM1, ICAM2, ICAM4, ID1, ID3, IDE, IDH2, IDI1, IDO1, IDS, IFFO2, IFI27, IFI30, IFI35, IFI44, IFI6, IFIT1, IFIT2, IFIT3, IFITM1, IFNA10, IFNA7, IFNGR1, IFNGR2, IFT25, IGF1, IGF2BP2, IGFBP3, IGFBP4, IGFBP5, IGFBP7, IGSF21, IKBKB, IKBKE, IKZF1, IL10RA, IL10RB, IL13RA1, IL16, IL17RA, IL17RB, IL18, IL1A, IL1RAP, IL2, IL23A, IL24, IL27RA, IL2RB, IL4, IL4I1, IL6, IL6ST, IL7R, IMPA1, IMPA2, IMPACT, INHBB, INMT, INPP1, INPP5E, INPPL1, INSM1, INSR, INTS7, IPCEF1, IPO5, IQCK, IQSEC1, IRAK4, IRF1, IRF7, IRF8, ISG15, ISLR, ISYNA1, ITGA3, ITGA7, ITGAL, ITGAV, ITGAX, ITGB1, ITGB2, ITGB4, ITGB5, ITGB8, ITIH1, ITIH5, ITM2B, ITM2C, ITPR3, JADE1, JAG1, JAG2, JAKMIP2, JAM2, JARID2, JUN, JUNB, JUND, KANK4, KAT2A, KAT6A, KCNG1, KCNJ15, KCNJ16, KCNJ3, KCNJ9, KCNK18, KCNK5, KCNMA1, KCNS3, KCNT1, KDELR2, KDM4B, KDR, KIAA0232, KIAA0408, KIF18A, KIF2C, KIFBP, KIFC1, KIR2DS2, KIR3DL1, KIT, KLF6, KLHDC8A, KLHL13, KLHL24, KLK12, KLK2, KLK6, KLRC3, KMO, KMT2A, KPNA1, KPNA4, KRAS, KRT17, KRT19, KRT4, KRTAP4-3, LAMA3, LAMA4, LAMB1, LAMC1, LAMC2, LARP4, LARP6, LAT2, LCK, LCN2, LCORL, LDHA, LDHAL6A, LDHB, LDLRAD4, LEFTY1, LGALS1, LGALS3, LGR4, LHX2, LIAS, LIF, LIG1, LILRA1, LIN28A, LIN37, LOX, LOXL2, LPA, LPCAT3, LPL, LRCH1, LRFN4, LRIG3, LRP4, LRP6, LRRC17, LSR, LST1, LTBP1, LTBP3, LTBP4, LTF, LTV1, LUZP1, LXN, LY75, LY86, LY96, LYRM4, LYSET, LYST, LZTR1, LZTS1, MAB21L1, MAF, MAFB, MAGEA3, MAGED2, MAK, MAML3, MANBAL, MAOA, MAOB, MAP1B, MAP2, MAP2K1, MAP2K2, MAP2K4, MAP2K5, MAP2K6, MAP2K7, MAP3K1, MAP3K14, MAP3K7, MAP3K8, MAP4K2, MAPK1, MAPK11, MAPK14, MAPK3, MAPK6, MAPK7, MAPK8, MAPKAPK2, MAPRE2, MAPT, MARCKS, MARVELD2, MAS1, MASP1, MATN2, MBNL1, MCAT, MCL1, MCM10, MCM2, MCM3, MCOLN1, MDH2, MDK, MDM2, ME1, MECOM, MED1, MED15, MED19, MED21, MEF2A, MEF2C, MEF2D, MEIS1, METTL3, MEX3B, MEX3D, MFAP2, MFF, MFGE8, MGAT5B, MGP, MIA2, MIF, MIMS2, MINPP1, MKI67, MKNK2, MLF1, MLH1, MMP10, MMP12, MMP14, MMP15, MMP17, MMP25, MMP7, MMP9, MMRN1, MNAT1, MNT, MOAP1, MOB3A, MOB3B, MORC3, MPO, MPP2, MPP7, MPRIP, MPZL2, MRPL19, MRPL48, MRPS11, MRPS15, MS4A1, MSLN, MSN, MSR1, MT-CO1, MT-ND1, MT-ND4L, MT1A, MT1E, MT1F, MT1X, MT2A, MTA1, MTA2, MTHFD2, MTMR1, MTOR, MTR, MTRES1, MTUS1, MTX2, MVK, MVP, MXD4, MXRA5, MYBBP1A, MYC, MYCN, MYD88, MYH2, MYH8, MYH9, MYL2, MYL4, MYL9, MYO5A, MYOF, MYOM3, N4BP2L2, NAA50, NAB2, NABP1, NAGS, NAMPT, NAT1, NBN, NCAPH, NCBP2, NCF2, NCF4, NCOR1, NCOR2, NCR1, NDN, NDP, NDRG1, NDRG4, NDST1, NDUFA1, NDUFA2, NDUFAF8, NDUFS3, NEBL, NECTIN4, NEFM, NEIL2, NEK2, NELL2, NET1, NETO2, NEU1, NEU4, NEURL1, NEUROG2, NF1, NFATC3, NFIX, NFKB1, NFKB2, NFKBIA, NFKBIE, NFKBIZ, NFYB, NGF, NID1, NKD2, NKX2-1, NKX3-1, NLRC4, NMB, NME1, NME2, NNAT, NNT, NOA1, NOD2, NOL12, NOP53, NOP56, NOS2, NOTCH1, NOTCH4, NPEPPS, NPPA, NPR1, NPTN, NPTX2, NR1H3, NR1I3, NR2F1, NR2F2, NR3C1, NR4A1, NR4A3, NRBF2, NRBP2, NRCAM, NRG1, NRGN, NRK, NRP1, NRXN1, NT5DC1, NT5DC3, NTF3, NTN4, NTRK2, NUBP1, NUCKS1, NUCLEOLIN, NUDC, NUDT3, NUDT4, NUDT6, NUF2, NUP107, NUP155, NUP214, NUP35, NUP62, NUSAP1, OAS1, OASL, OCIAD2, ODC1, OLFM1, OR12D2, OR2AT4, OR2W3, OR4D2, OR51B2, ORC1, ORC3, ORC6, OSBPL1A, OSBPL3, OSR1, OTC, OXT, P2RX3, P3H2, P4HB, PABPC1, PABPN1, PACSIN3, PADI2, PAFAH1B1, PAG1, PAK1, PAK2, PAK3, PAK5, PALM2AKAP2, PALMD, PANK4, PAPSS2, PARD6A, PARPBP, PARS2, PAWR, PAX2, PAX6, PBK, PBX1, PC, PCBD1, PCDH11X, PCDH8, PCDH9, PCDHA9, PCDHGA1, PCK1, PCK2, PCLAF, PCNA, PCSK1, PCSK1N, PCSK4, PCTP, PDCD10, PDE10A, PDE1C, PDE4B, PDE4DIP, PDE6A, PDE7A, PDGFB, PDGFC, PDGFD, PDGFRA, PDGFRL, PDIA4, PDIA6, PDK4, PDLIM4, PDP1, PDPK1, PDS5A, PDXP, PEA15, PECAM1, PELI2, PENK, PER3, PEX11G, PEX19, PEX3, PFAS, PFDN2, PFKFB2, PFKP, PFN1, PGD, PGP, PHB1, PHF14, PHGDH, PHKB, PHLDA1, PHLDA3, PHLPP1, PHYH, PI4K2A, PI4KB, PIGB, PIGN, PIGR, PIH1D1, PIK3CA, PIK3CB, PIK3R1, PIK3R2, PIK3R3, PIK3R5, PIMREG, PIN1, PIP5K1A, PITPNB, PKIB, PKIG, PKMYT1, PLA2G2A, PLA2G2C, PLA2G2D, PLA2G4A, PLA2G4B, PLA2G5, PLA2G6, PLA2G7, PLAC8, PLAGL1, PLAU, PLCB3, PLCD4, PLCG1, PLCG2, PLD1, PLD4, PLEC, PLEKHB2, PLEKHG4, PLEKHS1, PLG, PLOD2, PLS3, PLTP, PLXNB2, PMCH, PMEPA1, PMP22, PNLIPRP1, PNN, PNPT1, PNRC1, PNRC2, PODNL1, POLA1, POLA2, POLD1, POLD2, POLD3, POLDIP2, POLE2, POLG, POLR1C, POLR2A, POLR2C, POLR2D, POLR2E, POLR2F, POLR2J, POLR2K, POLR2L, POLR3C, POLR3F, POM121, POMC, POSTN, POTED, POU2F3, POU3F4, POU6F1, PPA1, PPARA, PPARG, PPARGC1A, PPBP, PPFIA1, PPFIA4, PPIA, PPIL2, PPL, PPM1F, PPP1CA, PPP1CB, PPP1CC, PPP1R14B, PPP1R15A, PPP1R3A, PPP2CA, PPP2R1A, PPP2R1B, PPP2R3A, PPP2R3B, PPP2R5C, PPP2R5D, PPP3CA, PPP4C, PPT2, PRAG1, PRAME, PRC1, PRCP, PRDM14, PRDM2, PREX2, PRF1, PRG2, PRIM1, PRKAB1, PRKACA, PRKACG, PRKAG2, PRKAR2A, PRKAR2B, PRKCA, PRKCD, PRKCE, PRKCI, PRKCQ, PRKD3, PRKX, PRLR, PRNP, PROC, PROM2, PROS1, PRP4K, PRPS1, PRPSAP1, PRR15, PRR18, PRRC2C, PRSS1, PRSS12, PRSS16, PRSS2, PRSS23, PRSS8, PRXL2A, PSAT1, PSD4, PSG9, PSMA7, PSMB1, PSMB10, PSMB11, PSMB4, PSMB5, PSMB6, PSMB7, PSMB8, PSMB9, PSMC1, PSMC2, PSMC3, PSMC3IP, PSMC4, PSMC5, PSMC6, PSMD1, PSMD12, PSMD8, PSPN, PTAFR, PTEN, PTGDR, PTGER3, PTGER4, PTGES, PTGES2, PTGFR, PTGIS, PTGR1, PTGS1, PTGS2, PTMA, PTP4A2, PTPN1, PTPN11, PTPN13, PTPN22, PTPN6, PTPRB, PTPRR, PTS, PTX3, PUM3, PURA, PYGL, PYROXD1, R3HCC1L, RAB14, RAB2A, RAB3D, RAB4A, RAB5A, RABEP2, RAC1, RAC2, RAC3, RAD17, RAD23A, RAD51AP1, RAD51B, RAD51C, RAD52, RAF1, RAI2, RAMP3, RAN, RAP2C, RAPGEF1, RARA, RARB, RASA1, RASAL2, RASD1, RB1, RBBP4, RBBP7, RBBP8, RBL1, RBL2, RBM18, RBM26, RBM4, RBM47, RBP4, RBPJL, RCC1, RCOR1, REC8, RECK, RECQL, REEP1, RELA, RELB, RELN, REPS2, RERG, RETSAT, RFC1, RFC4, RFC5, RFX4, RFXANK, RGN, RGS20, RGS6, RHBDD2, RHOA, RHOBTB3, RHOC, RHOU, RIMBP3, RIN2, RIN3, RIT2, RMND1, RMND5A, RMND5B, RNASE2, RNASE4, RNASE6, RNASE7, RNASEH1, RNASEL, RND3, RNF125, RNF141, RNF152, RNF208, RNF216, RNF38, RNFT1, ROBO1, ROBO2, ROBO3, RORA, RPA1, RPA3, RPAP1, RPE, RPF2, RPL11, RPL12, RPL13A, RPL23, RPL26L1, RPL31, RPL36, RPL39L, RPL4, RPL9, RPN1, RPP25, RPRD1A, RPRD2, RPS11, RPS12, RPS14, RPS17, RPS2, RPS23, RPS27A, RPS4Y1, RPS6KA1, RPS6KA3, RPS6KA4, RPS6KA6, RPS8, RPSA, RRAS, RRAS2, RRM2, RRP12, RRP1B, RSAD2, RSL1D1, RSU1, RTN4, RUFY3, RUSC2, RWDD3, RXYLT1, S100A2, S100A4, S100A6, S100A8, S100B, S100P, S1PR1, SAA1, SACK1E, SACM1L, SAMD15, SAPCD2, SAR1B, SARAF, SAT1, SATB1, SCAF1, SCAMP3, SCARB2, SCD, SCHIP1, SCNN1A, SCNN1G, SCRG1, SCRN1, SCUBE2, SCYL1, SDC1, SDC2, SDC3, SDC4, SDCBP, SEC23A, SEC31A, SEC31B, SEC61A1, SEC61G, SEC62, SECTM1, SEH1L, SEL1L3, SELENOP, SELENOW, SELL, SEMA3A, SEMA3B, SEMA4C, SEMA4G, SERINC3, SERPINB1, SERPINC1, SERPINE1, SERPINH1, SERTAD1, SERTAD3, SETD1B, SF3A1, SF3A2, SFMBT1, SFN, SFRP1, SFRP2, SFRP4, SFTPB, SFXN2, SGK1, SH2B1, SH3BGRL2, SH3D19, SH3GL2, SH3KBP1, SHROOM3, SIAH2, SIGLEC5, SIGMAR1, SIRPA, SIRT3, SKAP2, SLA, SLAMF6, SLBP, SLC11A1, SLC14A2, SLC15A2, SLC15A3, SLC16A3, SLC16A4, SLC16A6, SLC16A9, SLC17A3, SLC1A1, SLC1A2, SLC1A3, SLC1A4, SLC22A23, SLC24A2, SLC25A1, SLC25A4, SLC25A45, SLC25A46, SLC25A53, SLC27A2, SLC27A4, SLC29A3, SLC2A1, SLC2A2, SLC30A5, SLC31A1, SLC34A1, SLC35A2, SLC35E2B, SLC35G1, SLC36A4, SLC38A1, SLC38A9, SLC39A8, SLC3A2, SLC40A1, SLC43A3, SLC44A3, SLC48A1, SLC4A8, SLC51B, SLC5A3, SLC60A1, SLC66A2, SLC6A2, SLC6A8, SLC71A2, SLC7A3, SLC7A5, SLC7A7, SLC9A2, SLCO2A1, SLCO4A1, SLIT2, SLITRK6, SLPI, SMAD1, SMAD3, SMAD4, SMAD5, SMARCA4, SMARCA5, SMARCD1, SMIM19, SMOC2, SMPD3, SMS, SNCG, SNRK, SNRNP200, SNRPB, SNTB1, SNX11, SNX6, SNX9, SOAT1, SOBP, SOCS2, SOD1, SOD2, SOD3, SORBS1, SORBS2, SORL1, SOS1, SOSTDC1, SOWAHC, SOX2, SOX4, SOX9, SP1, SP110, SPAG1, SPAG16, SPANXC, SPARC, SPATA2, SPHK1, SPINT1, SPINT2, SPMIP5, SPP1, SPRED2, SPRR1A, SPRYD4, SQLE, SRC, SRI, SRPK1, SRPK3, SRPX, SRSF10, SRSF11, SRSF5, SRSF7, SRSF8, SRSF9, SSB, SSNA1, SSR1, SSTR2, ST3GAL6, ST8SIA1, ST8SIA3, ST8SIA6, STAP1, STAR, STARD13, STAT1, STAT3, STAT5A, STC1, STC2, STIL, STK10, STK11, STK39, STK4, STMN1, STMP1, STX12, STX16, STX1A, STX4, STX5, STX6, STXBP2, SUCLA2, SUCLG2, SUPT4H1, SUSD2, SUSD4, SUSD5, SV2A, SYCP3, SYDE1, SYNE1, SYNGR2, SYNGR3, SYNJ2BP, SYT3, SYT4, SYTL5, TACR3, TAF3, TAGLN, TAL2, TAOK2, TAP2, TARBP2, TAT, TAX1BP1, TAX1BP3, TBL1X, TBL1XR1, TBX3, TCAP, TCEA3, TCF25, TCF3, TCF4, TCF7, TCF7L1, TCP1, TDG, TEKT2, TENT5A, TERF1, TERT, TFAP2B, TFAP2C, TFAP4, TFEC, TFF3, TFPI, TFR2, TFRC, TG, TGFA, TGFB1, TGFB3, TGFBI, TGFBR2, THAP12, THBD, THBS1, THEM5, THOC1, THSD1, TIAL1, TIAM1, TICAM1, TIMP2, TIMP3, TIPRL, TK1, TLE1, TLK2, TLR2, TLR4, TMA16, TMC6, TMED10, TMEFF1, TMEM14A, TMEM50A, TMEM59, TMOD3, TMPRSS11E, TMPRSS4, TMSB4X, TMTC2, TNF, TNFAIP2, TNFAIP3, TNFAIP6, TNFRSF10B, TNFRSF10D, TNFRSF18, TNFRSF1A, TNFRSF1B, TNFRSF21, TNFRSF25, TNFSF10, TNIP1, TNKS, TNNT1, TNPO1, TNRC6A, TNS1, TNS3, TOB2, TOP2A, TOPBP1, TOX, TOX2, TP53, TP53BP2, TPI1, TPM1, TPM2, TPM3, TPP1, TPP2, TPR, TPRG1L, TPX2, TRA2A, TRA2B, TRAF1, TRAF2, TRAF3IP3, TRAF4, TRAF6, TRAFD1, TRAP1, TRIB1, TRIM21, TRIM22, TRIM24, TRIM31, TRIM44, TRIM8, TRIM9, TRIP10, TRMT1, TRMT10A, TSC1, TSC22D3, TSC22D4, TSEN15, TSPAN17, TSPAN7, TSSC4, TUBA3D, TUBB, TUBB2A, TUBB2B, TUBB6, TUG1, TUT1, TWF1, TXK, TXN, TXNRD1, TYMS, UACA, UBC, UBE2B, UBE2E3, UBE2F, UBE2L6, UBE3A, UBTF, UCHL5, UCK2, UGCG, UGP2, UGT1A1, UGT1A8, UGT2A3, UGT2B11, UGT2B4, UHRF1, UHRF2, ULK2, UMOD, UMPS, UNC45A, UPP1, URI1, USH1C, USH2A, USP1, USP13, USP14, USP2, USP21, USP39, UVRAG, VAMP5, VARS1, VARS2, VASN, VASP, VCAN, VCL, VCP, VCX, VCX2, VDAC1, VDR, VGLL4, VLDLR, VMA21, VPREB3, VPS37D, VPS45, VPS4A, VSIR, VSNL1, VWA5A, VWCE, VWF, WASF1, WDR77, WDR81, WEE1, WFS1, WIF1, WIPF1, WIPI1, WNK1, WNT4, WRAP53, WSB2, WT1, WWTR1, XAB2, XBP1, XIRP1, XPO1, XRCC6, YARS1, YBX3, YLPM1, YWHAB, YWHAE, YWHAH, YWHAQ, YWHAZ, YY1, ZBED3, ZBTB8A, ZBTB8B, ZC3H11A, ZC3H12C, ZC3H14, ZC3H3, ZDHHC3, ZEB1, ZEB2, ZFAND5, ZFP36, ZFP36L1, ZFYVE9, ZG16, ZKSCAN1, ZMAT3, ZMIZ1, ZMYM1, ZMYM2, ZMYND19, ZNF160, ZNF180, ZNF207, ZNF217, ZNF273, ZNF292, ZNF33B, ZNF385B, ZNF449, ZNF473, ZNF496, ZNF606, ZNF607, ZNF627, ZNF641, ZNF654, ZNF711, ZNF768, ZNF862, ZSCAN21, ZWINT
